Paper: PMC5568345 (part 2 of 5)
Source: Rummagene, which extracts columns of genes from supplementary tables. Genes are given as human symbols even where the study used another organism, and not in the table's order.

Column: 12864_2017_4001_MOESM4_ESM.xlsx-Sheet1-Unnamed_11
Genes (1742): BRMS1L, AP4B1, PON2, POR, TRAF7, TNIP1, TTL, TRIM44, ACTR6, ECHDC1, PRCP, ZC2HC1A, ATCAY, GOT2, SCUBE1, TRIM32, LRRK2, CEP295, DNAJC18, HAUS3, NSL1, ADGRL2, ECHDC3, APP, SERINC3, NSMCE4A, SDSL, WDR59, CILP2, AP1S2, RPL17, TIMP1, N4BP1, TEAD1, SHMT2, RCN2, DBI, KIF13B, TLDC2, BACH2, TMEM184B, DPF3, MGAT1, NUTF2, STXBP6, DCTN2, UBE3D, CBLN4, MOXD1, PSMC5, ASB13, SEMA3E, TLR6, SLC38A12, SLC25A14, DCLK1, ELMO1, RAB40B, TBC1D7, MAP3K6, EXD2, TYRO3, PATJ, ASB4, HACD2, ICE2, ADAM23, UFD1, RFC2, CTHRC1, PTPRB, CYP2A6, CPEB4, ANKRD22, MKKS, UGT2B4, CNN2, ARMCX2, NRDE2, CD82, NAB2, GTF2A2, RBM25, TINAG, OCEL1, LIMA1, TOR1AIP1, TCEAL2, DNAJA2, MRE11, ERV3-1, CCT6B, TAOK3, TCTN3, CCNG1, DOCK4, CENPF, PTPRU, ATP1A1, SRP9, H2BC21, CD302, FERMT2, MYBL1, IRF6, CHIA, DDI2, PRPF31, CCZ1, RARB, SLC39A7, FNDC3A, SERBP1, WDR77, DOCK8, ARMCX6, TIMMDC1, SLC66A3, LSG1, EPB41L4B, GGNBP2, SPP1, G2E3, PCGF1, DEPDC1, CHKA, HIVEP1, EXOSC9, MT-CO2, CASP10, HACD1, TMEM70, MYB, PDZD2, ESCO1, PRKG2, GUCY1A1, AMD1, RAD21, RBMS2, RASSF9, RNF207, MAFB, PRIM1, UBR7, F2R, DSN1, BNIP3L, SLC12A8, ZNF184, YBX3, CRIM1, TF, PRPF19, TMPO, CDCA5, SDCBP, DYNC2LI1, IFRD1, ALOX5AP, PSMG1, PABPC4, HIF1A, THOC2, VAPB, SLC35D1, GLT8D1, SMAP2, YPEL1, MAK16, TSC22D3, KCTD3, FGF9, ROS1, TKTL2, CNN3, IGF2BP2, IGF2BP3, NCOA4, APEX1, GRB14, NUBP2, DNAJB12, MT-ND3, ADORA2B, WNT2B, RGS22, SRSF11, HEATR5A, GSDMC, STX17, APOBEC3F, FNDC1, NTAQ1, EMC9, SPCS3, SF3B1, MCM3AP, TSLIG1, COLEC11, DZIP1, COMP, CD2AP, F13B, URI1, CALM2, DAAM1, GFM1, CYB561, ARF3, PGAP6, PCNX4, CKS1B, ALG1, C5orf15, ACTA2, SCN1B, EIF2S3, ZNF268, HCFC1, PHF20L1, OPRM1, NDRG1, SCAI, ABCA13, RPL10A, AGL, AP3S2, GLRX5, MTURN, AKAP8, TOP1, TRIM45, PUM2, RAB14, TANK, ATIC, BEND7, KBTBD6, GLMN, HLA-B, FGF7, AURKA, FHL1, GGA2, KHDRBS3, UHRF2, RAB27B, PDGFA, FZD8, PDE4DIP, RERG, FKBP4, PDRG1, DNAJC10, ARHGDIG, FGF10, ZWILCH, B4GALT1, EMP3, SPEN, IGSF21, CD83, GUCY1B1, SCNN1B, FANCC, BTN1A1, MAP3K5, USP37, ALG9, KIF11, GUCA2B, TMEM52B, MND1, KLHL9, IL10RB, RPS4X, GLYR1, COPS3, CTSC, GAS6, PNRC1, LRP5, AIG1, CENPA, TPBG, NPAS3, C1QTNF2, RPL30, IRF1, WDR82, SLC71A1, PKDCC, PBXIP1, MPRIP, SOX6, MED19, CREBRF, SAMD12, GREB1L, DHRS9, PHF3, KCTD20, FBN2, GPT, SAP30L, FAXC, KPNA2, GNPDA1, ANGEL2, STK38L, CLN8, MED6, PRKD3, PRRX2, RNPC3, ARHGAP21, SEC14L1, KPNA1, SLC9A2, FHL5, NUCLEOLIN, NEK1, CNBP, AADAT, MEIS1, MTCP1, PDCD4, CSNK2A2, RBBP7, NPR3, SPOCK3, VSIG4, TMEM67, MPPED2, PAK1IP1, TMED10, COL11A1, TSPAN3, PRMT9, TMTC2, SELENBP1, NCK2, DPP8, ANXA2, GNL2, BHMT2, TMEM65, INPP5F, RHOU, RAB11FIP5, GPRC5C, GPHN, TMA16, GALT, ACSL1, GOLGA1, SET, CYB5A, SNX30, KIF4A, TESK2, TMEM106C, DYRK2, BAD, COL17A1, USP6NL, MYL6, MYOZ3, NAA20, ANGPTL4, OSBPL10, GOLGA5, VAMP3, TUBA1B, CMBL, TCF7L2, CHST2, BMPER, ACOX1, PLTP, CLCN3, GNPAT, TBC1D5, ADGRF1, ADAM15, CAST, ZC3H14, ATG16L2, MARCHF6, YIPF6, TMEM161B, RBM12B, RETN, VPS26B, STK39, SMC3, ASB9, FAM124B, MBIP, SON, RPS13, TUBA1A, PDK1, AKAIN1, CCNB1, CD34, RAD18, BAG3, TPRA1, KCTD5, PRSS35, TRIM59, PSEN1, SLC28A1, SHF, CWF19L1, SLMAP, DBT, ST3GAL6, EFHC1, HS2ST1, ILRUN, SP1, NFE2L2, HBA1, RTN4, HMGN1, TMEM248, HSD3B7, WDR36, ARPP19, ERICH2, PFDN4, ADCY2, HINT3, SLC39A11, OTULIN, SLC39A9, PARPBP, PAFAH2, SPOPL, PSMD9, SGIP1, MFSD6L, ERI1, XPR1, ACE, CSN1S1, MARCKS, NEK7, BCAR3, ARMCX3, ABLIM1, ACTN2, TBC1D8, USP2, EMC3, PIK3R2, TMEM132B, CDK2, ART3, NOPCHAP1, GSDMB, SP3, ELF1, BCL2L15, GLS2, TUBB2A, TBC1D12, ORC6, EXPH5, DEPDC1B, TOM1L1, AREG, GMPR, TRPM7, PIK3CB, PRPS2, PSTPIP1, PACSIN2, KANSL2, SLC35B3, ADAM12, UST, AGT, HAS3, ANKRD29, HTR2B, FOCAD, NRM, CBX3, MORC3, RNF182, HNRNPA1, SUMO2, PRKRA, ZZEF1, PRKDC, SH2B3, ZNF839, SNAPC3, MED23, RSPO2, PPP1R14B, UNC93A, TOP2A, VOPP1, MCM3, SLC37A2, ARL10, LACTB, REG3A, HSP90AB1, MT-ND2, HMGB2, ATF6B, KHDRBS1, CCDC172, SYNCRIP, TICAM2, BAG4, CCDC34, IVNS1ABP, SCD5, RORA, RBM5, GNLY, FBP2, SELENOP, PTPN4, BPIFB3, SNX7, PCDH20, MAPKAPK3, CDKN2A, SLC22A15, WDR41, ZNF461, HERC1, HK2, NDN, NAF1, PYROXD1, ZNF318, YWHAE, S100A11, DARS1, TTYH2, RSPH3, SLC16A11, ATP5F1B, CNKSR3, HAND2, OPRK1, CDH11, TOX, IDH2, YAE1, MGA, RAB3A, VTCN1, ARHGAP10, VPS13D, RELB, ANKRD28, SMYD5, MCOLN2, CSTF3, ST8SIA4, CENPE, RIDA, PHLDA1, ZDHHC7, RAF1, FOLR1, PRPF38B, RAPH1, FAM161A, UROS, SVEP1, SMPD3, MAD2L1, MAP2K1, KCNMB4, EDEM3, MAP6, SMYD4, SYNC, NPM1, MTMR12, CYCS, SYNPO2, PLS3, CIP2A, GLG1, RPL12, HGF, RPS6KB2, SUN1, TMUB1, TANC1, SLC51B, PALS1, PKD2, PUM3, FYCO1, EVL, RACK1, TESPA1, CEP63, PROK2, ARPP21, SYDE2, MTMR14, HECTD3, SERPINF1, PLEKHH2, C6orf47, TTLL6, BTNL2, PHYKPL, TIMELESS, CCDC6, HLA-F, COX7B, PTOV1, MPP7, FCER1A, SLC35A3, AGMO, BCL2, ERLEC1, FFAR4, RAI2, TOMM34, IRAK1BP1, SPMIP4, FTH1, CXCR2, UCHL1, FUT8, FGFRL1, CSTB, TYW2, TEAD4, UBA52, DPF2, TBX21, ELAPOR1, CYB5R2, DOP1A, CCDC82, EIF3E, TRAPPC4, CENPP, ABHD2, PAK1, TPD52, NR1H2, RNF25, ZFP42, DNAJC8, PDE8B, TARBP1, MEGF9, MSMO1, ADAT1, PROCR, ZCCHC3, ERCC6, TLL1, DDAH2, SYNGR1, MEX3B, COIL, MDK, MPDZ, NAP1L2, DECR1, LMAN1, TATDN1, SLC44A4, TUBGCP4, SLC25A19, CHD6, COG5, DMGDH, ZNF182, CTNNAL1, KLF9, TSPAN15, CDC42SE1, FGL2, NT5DC1, CABLES2, GHRHR, LCN2, MEF2A, GRAMD1B, RFC3, DSTN, PAG1, LZTFL1, NANOS1, ORAI1, CAPN2, DAB2, CTDSPL, CENPH, HNF4G, NABP1, NME4, ATP5PF, PGAP4, C15orf40, CNTNAP4, SLC5A1, LCP2, SEC23A, ENTPD8, PPAT, BTD, PTGER3, COL14A1, CHST14, LCT, ATP9A, SAT2, ADAM9, FABP3, LRRFIP1, GLB1, CYBRD1, ZHX1, GNPNAT1, SLC25A51, PITPNC1, TRIM13, AOX1, CACHD1, RAB27A, LRP11, RPN2, MREG, AREL1, RFTN1, ZNF280D, FCHSD2, PNRC2, UTP4, VAMP4, MSN, SRRM2, ANKS1A, DRC9, MAGEF1, NIN, CALCB, KLHL21, TM2D3, ESRRA, THRB, PCID2, CD1D, EBI3, EIF4A2, APOOL, THAP11, PLCH1, METTL13, LRRC10B, TNP2, HLA-E, AFP, SMC2, STXBP5, NAXE, AGPAT4, REG3G, SESN2, ELP1, SERINC4, CD46, CASQ2, KRT2, SLC26A11, DYNC2I2, BAG1, IGSF6, ECI2, RPL31, DENND1A, TTC7B, HIC2, ERCC6L, NTPCR, ATRX, CCN1, MESD, ARHGAP9, WASHC1, PCYT1A, KYAT3, EID1, MCM8, WBP2, DCAF17, UBQLN1, GHR, TMEM44, MBTPS1, RALGPS1, LGALS1, MAPDA, SMG1, SDCCAG8, SLC7A10, BPHL, XIAP, DRC8, NQO1, SSH3, RASA1, NOSTRIN, TMEM192, TMX1, RBP5, TRA2B, JAM2, WASL, DLG5, TXNRD1, FIBIN, EFEMP2, LPL, CXCL12, FAM13B, MAB21L3, CCDC14, RFXAP, PTH2R, CD36, ZNF662, LMBRD2, MINDY1, TRAPPC10, CCDC134, CLIC5, CLSTN3, HECTD1, COX18, HSD11B1, RPS15A, HRC, TMTC3, REPS1, OLR1, SIRT5, CACNA1E, CEBPD, ZNF774, MRAS, GUCA2A, PBX3, GFPT1, MYO1D, INVS, TAF11, PAPOLA, ALDH1L2, SAPCD1, FMNL2, TRAM2, H2AZ1, CCR3, NAP1L1, TEC, CYSTM1, CEP350, CDH2, C2CD5, RFFL, LSM6, RNASEL, TPM3, RP9, CATSPER2, ACBD3, EML5, SPDL1, MTHFD1, MOB4, SH3D19, UQCRB, APOH, PACSIN3, NSMCE1, ARSD, WDR64, PHKB, VASH1, COQ3, PLP2, LRCH1, GZMA, FBXO21, WEE1, SHISA5, TSPYL1, NFATC3, PTHLH, CCL26, H3-3A, MSH2, PUS1, CCDC107, EIF3H, ZNF536, GPALPP1, FAM107B, RB1, SLC25A6, SGCB, ZNF609, RNF32, MVB12B, ZNF367, BDH1, TRIM25, SSTR1, IVD, ANGPT1, FBXO6, CA4, CLCN4, GMPR2, ADCY3, SSH1, IFT52, OCIAD2, NFE2L1, LRRC3B, RGS14, KCNE3, ZNF385D, RBM39, DDX39B, ISYNA1, ISX, SEC61A1, DERL1, SLC4A9, AARS1, QSER1, GOSR1, ACSF2, MRGPRF, WWP1, WLS, AFTPH, CLYBL, ZNF217, TMEM164, CRYZ, IFNE, CTDSPL2, AMN, DSPP, TESMIN, MID1, HNF4A, UBA5, SOCS2, ZNF227, SPMAP1, HELZ, BUB1, KDM1B, TUT4, CDK10, FNDC9, IL17B, CENPM, CASP4, MAGEL2, FAM13A, EFHD2, PDXK, ACADVL, PPIH, TNNI3, TBC1D19, EGLN3, STX7, ITGB6, THRAP3, SLC7A8, CCDC12, MGAT5, LPIN1, ENOSF1, CANX, TM9SF2, ATP7B, TSR2, RGS2, TUT7, CD163, CAMK1, RRP8, TMEM41A, RDH11, SLC24A4, DCUN1D2, KAZN, HP, SYNGR3, PIGL, HLA-A, NIPSNAP3A, TXNIP, NUDT2, ARHGAP15, STAT2, SLX9, DNAJA4, LGMN, BECN1, PPP1R13B, RBPMS, VEGFD, GNL1, ASIP, NOP58, DEK, BMI1, TSEN15, LACTB2, DCAF6, DCUN1D5, USP40, CC2D2A, NDUFB9, GSTA4, MKNK2, EIF4E3, GPCPD1, SEC31A, ING3, CDC25A, CNEP1R1, EPHA4, GALNT1, FKBP3, AHSP, LRFN4, MXRA5, B3GALT4, RANBP10, RAD23B, AS3MT, GP1BB, RAB11FIP2, HSPA9, TXN, DERL3, IPO5, PPP3R1, MAN1A1, MAPK3, TAF9, ETV1, THAP12, SACM1L, UBL3, DSCC1, GPC6, MBOAT2, ANP32B, DUSP18, SP110, SNU13, UVRAG, ZMAT3, CLDN12, UGT1A10, NFXL1, PHF11, FAM117A, PCDHGA2, PLAC9, C6orf89, NOP56, BTF3L4, ACTG1, SLC35G1, SPTLC2, GOLPH3L, SLC15A3, GBP2, FIG4, INKA1, CEP170, RMDN3, CAT, DOK1, DNAJC3, LRRC8D, KDR, CD14, CHMP4B, MCM6, SHC4, CACNA2D4, ALCAM, ZNF326, MSH6, THBS4, NKAIN1, BMPR2, RUVBL2, BCAS1, ABCG8, ACTR1A, CCT3, ZC3H7A, RFTN2, DMD, CES3, TMEM115, DTX2, DEGS1, PRRG4, ATRN, PRND, SOD1, SMARCE1, WDR11, ANK2, AKAP5, MINPP1, NONO, PECAM1, TRIM37, RBM12, MASP2, LETMD1, GTF3C6, FZD5, DCN, KIF16B, YWHAQ, ARMH4, HEMGN, BLMH, PFKFB2, DLGAP5, ANKH, DCP2, HCCS, IL6, CDH10, ZFPM2, PGAP1, MGME1, PTGFRN, ROBO2, CLCN6, VIL1, EHHADH, PRKACB, RPA1, IGF2, FUCA2, ZNF711, ZBTB9, TMEM26, SPTB, VWA5A, RPL32, EEA1, ARAP2, FHL3, GRHPR, WDR76, EIF2A, RPL4, SSR2, STMN4, PCDHB4, PLXDC1, ACBD5, CD2BP2, IQCJ-SCHIP1, EDEM2, KIAA1210, GPX7, C18orf54, SLC27A1, FUT3, IFNAR1, ETS2, ACAA1, ZNF697, BDNF, HSF2, BTNL3, SCAPER, GCLM, FUT2, NEDD9, MARCHF8, SLC1A1, UGP2, TMEM138, COL18A1, NUBPL, METTL18, GPX8, XRCC2, PIK3C2G, EEPD1, TGFB2, PDK3, TLE4, TMEM63B, MCL1, ALDH18A1, CTSW, SNTB2, MT-ATP6, COX11, RPL5, SIDT2, PAGR1, GM2A, DVL2, LSAMP, HBB, GPR107, BZW1, TOMM20, PSMC1, SNX6, CD38, ANKLE2, PDHX, DONSON, TIPIN, NAPRT, PCNA, ZMIZ1, LRP2BP, DDX27, STEAP4, SCUBE3, LRRN3, PIF1, BTF3, CFAP46, RSRC2, KARS1, CLDND1, WNK1, AMOT, CRYZL1, NPAS2, QDPR, SIKE1, LANCL1, TAF9B, CXCL2, STARD10, RPS20, KAT2B, CSTA, KBTBD11, SLC30A7, WDHD1, TBX3, RNF217, PABPC1, ZNF518B, NCSTN, KIF21A, ZKSCAN2, CAMK4, ABCA1, CSRNP3, ZFP91, STMN1, RBM4B, PTCD2, GNG12, ARRB2, CNKSR1, MORC2, CDHR5, GOLGA4, TCEA1, NOLC1, CHMP4C, PMM1, NDST2, WDR7, SIAE, ENC1, MTBP, TAF1B, ANAPC5, ALG14, MT-CYB, ADIPOR2, GDA, URM1, RPS28, KIFBP, SH3GL2, EEF1A1, JAM3, RNF144A, GARNL3, RBMX, TNFAIP6, MMD, BLCAP, TGM7, CC2D1B, SMIM19, HHLA2, SGPP1, MXD1, UBE2T, CCL14, PPP2R2B, STAMBPL1, YIPF3, SERGEF, MTNAP1, GOLT1B, IFT80, USP8, PCNX2, ALG10, OLFML1, TP53INP1, POLR3GL, PLA2G10, NF2, SLC29A1, BTBD7, FGF13, PSIP1, TMBIM1, MED14, SCAF4, WDR54, ASGR2, ELOVL5, FAM161B, DEFB1, MAVS, GSTM1, PCYOX1L, CHST15, ZNF420, KCND2, ECRG4, PRIM2, ATP7A, RPLP0, TMC4, CCL23, ZNF256, PACRGL, NCOA5, PTGS1, PLCE1, MRPS18B, ARL3, TSC22D2, PERP, AGO4, S100A10, TEFM, SEZ6L, CISD3, MAGED2, AMY2B, CSRP2, DIAPH1, FERMT1, ZGPAT, RBMS1, ITIH3, ACOX2, OSBP2, DTNBP1, TRPS1, VIM, LGR4, BTG1, XYLB, DIPK1A, SGF29, BCAS2, IFT57, TTC8, HMGB1, NAA50, FBN1, HPSE, TSPAN6, PIM1, AKR1C1, AGTR1, CFAP95, RAB22A, PTPDC1, COX6C, HAPLN1, TRIP11, ANKRD40, EPHX3, MME, BCL2L11, LRP2, CXADR, COQ10A, CCDC191, PCNX1, STIMATE, BDKRB1, HMGCS1, INKA2, KAZALD1, RABGGTB, MIA3, LYSMD3, PSTK, SLC27A2, AHCYL1, SMUG1, DAP, UNC5CL, QKI, COMMD4, COXFA4L3, VDAC1, POLR3C, PWWP3B, STX2, PRKCD, IRAK4, APOD, SLC25A36, GPR183, PGM1, NUP160, HSPBAP1, FAM209A, IGIP, IRAK3, CD70, ANP32A, AXL, HLA-DQA1, SLCO2B1, BPIFB2, AFDN, TRHDE, ACP6, CXCL9, DENND10, RAD51AP1, ZNF786, E2F3, TLK1, CALCOCO2, RPS6KA5, MACF1, PPM1F, CAB39, TBC1D14, BMPR1A, IL17D, IDH1, CLCA2, CRISPLD1, KDM7A, F10, MTHFR, CPT2, ANKRD12, EXTL1, RFC4, GLCE, MATN2, ACAD11, MIPEP, RORC, HNRNPA0, GCOM1, SLC9A6, PLEKHN1, FN3K, CLK2, PRKD1, PGCKA1, NUP133, RSPH9, ELAVL1, CELF2, ABCG2, CCL4, SERPINI1, IGBP1, MED1, BRCA1, NUP205, ANK3, CLCA1, LIMS1, SPON2, LRRC1, ZCCHC10, ZFYVE26, SCARB2, CD96, TMEM87A, RAD50, MLLT11, FAM199X, TALDO1, COX5A, CTSB, COL22A1, FAM151A, CFI, RSAD2, TMPRSS2, TMEFF1, ZNF672, HMGCLL1, HOOK2, KHNYN, EEF2K, SFXN1, PLIN2, RCOR1, LTV1, SLC16A9, EXOSC1, NMT1, MIEF1, RPSA, GRTP1, HMGA2, FLVCR2, NDP, UBXN8, RASGRF2, STAG2, LRPPRC, RPL7, FABP4, TPM4, PTK2, ORC4, ZNF664, UBALD2, ITGAV, PPM1M, SDC2, RNF5, STOML1, BUB3, CST6, LAMP2, NUP155, MST1, NNAT, CA2, ADCK2, CTNND2, ANXA1, RNF121, RGS3, KDSR, SORL1, GSTZ1, CTNND1, CFAP418, CDKN1A, LAP3, MMUT, FOXO1, NLRP4, GPANK1, MDM2, GNAT2, SMYD3, SPTY2D1, ACBD6, ATG4D, CADPS2, CD44, UBFD1, ALAD, RYR2, CCL11, ARF5, EIF4G2, HELLS, LIMK2, USF3, OAT, SRSF2, CEMIP2, SPEF2, MAPK9, CCR1, PTPN21, EMC2, AMOTL1, LDAH, CPE, HDGF, C1orf21, MTERF3, SPTBN1, PRSS23, SHMT1, USP15, AFM, FZD1, SALL1, DDR2, CCL3L1, SRSF10, RBP1, SLC35C1, TBCC, FIRRM, GNG2, LY86, SGCE, CYP51A1, SHISAL1, COPS2, KCNG1, ASB3, SDS, FYB2, TLCD4, CFAP53, CFL2, SH3PXD2B, DENND2A, PRP4K, GEM, CDKAL1, SLC16A6, TDG, POLR3E, SEMA6D, ADGRL4, ACTA1, RPA2, ANGPTL6, SCARB1, CCDC62, HLA-C, DROSHA, TM9SF4, ARL6IP6, DCAF4, FZD7, FOXN3, TMPRSS6, RRAD, TNFRSF1A, LAD1, ESD, INSM1, STOM, NKIRAS2, PTPRK, ZNF688, GNA14, BST2, FILIP1L, TMEM123, CDKN2B, PUS10, FAM219B, MZT2B, CDC42BPB, TMEFF2, POGLUT1, DNAJC14, CHAC2, RPL15, FAM89A, HIGD1B, TRPV2, AGPAT1, HSPA5, DARS2, RALGAPA2, FBLN1, MRPL50, CARMIL1, NCK1, GNAS, SMOX, PKIA, LIMCH1, AKR1C2, AQP10, MTHFD1L, MGST2, FBXL15, HABP4, KLF10, TMEM9B, PARK7, EIF3F, NREP, NUP43, MTR, SLC5A4, LDHB, EIF4A3, TAC3, SLBP, TPX2, SCML4, SCAMP1, YAF2, ABCB7
